Paper: PMC7881824
Source: Rummagene, which extracts columns of genes from supplementary tables. Genes are given as human symbols even where the study used another organism, and not in the table's order.

Column: IJMR-152-296.nxml--Genes; IJMR-152-296.nxml--Immune_response_genes
Caption: II. The fold change of immune response genes were expressed as median (interquartile range) (**Table III**)  Fold change of the immune response genesControl group (n=22)Fold changeS100A8S100A9TNF-αIL-6LBPCD14TLR-4
Genes (6): CD14 IL6 LBP S100A8 S100A9 TLR4
